Paper: PMC9640723 (part 8 of 9)
Gene lists read by software from the paper's tables and supplementary files (Rummagene). Names were converted to human gene symbols, whatever the organism studied; row order is not kept.

Column: 41467_2022_34523_MOESM11_ESM.xlsx-Ovary_amp_genes_conf_90-17q24_1
Caption: by tumor type (Fig. 2c, d; Supplementary Figs. 4f, g and 5a–d; Supplementary Data **9**)  Dataset 9
Genes (80): TBX4, STRADA, ARSG, NACA2, BRIP1, RPS6KB1, CSHL1, CCDC47, USP32, TBX2, LIMD2, CACNG1, TUBD1, HEATR6, PPM1D, RGS9, CHCT1, APPBP2, TACO1, TLK2, ICAM2, PRKAR1A, PECAM1, RNFT1, APOH, CACNG4, CACNG5, DCAF7, ERN1, PITPNC1, ACE, ABCA10, CA4, SLC16A6, MILR1, ABCA9, CEP112, CSH2, AMZ2, BPTF, TEX2, KCNH6, PRR29, SMURF2, MRC2, C17orf58, PSMD12, CYB561, WIPI1, ABCA8, CD79B, GH2, BCAS3, CSH1, DDX42, PRKCA, KPNA2, DDX5, FAM20A, PSMC5, MAP2K6, POLG2, ABCA6, SCN4A, ABCA5, TANC2, NOL11, AXIN2, LRRC37A3, INTS2, GNA13, GH1, FTSJ3, CEP95, MED13, METTL2A, HELZ, EFCAB3, SMARCD2, MAP3K3

Column: 41467_2022_34523_MOESM11_ESM.xlsx-Ovary_amp_genes_conf_90-20q13_33
Caption: by tumor type (Fig. 2c, d; Supplementary Figs. 4f, g and 5a–d; Supplementary Data **9**)  Dataset 9
Genes (107): PFDN4, SAMD10, HELZ2, OSBPL2, CTSZ, BIRC7, EDN3, TFAP2C, NTSR1, DNAJC5, PPP1R3D, LAMA5, PRELID3B, CDH4, PPDPF, OGFR, SOX18, CTCFL, LIME1, FAM217B, RAE1, PCMTD2, TSHZ2, ABHD16B, RBM38, GMEB2, COL9A3, RAB22A, HRH3, RTEL1, APCDD1L, TUBB1, ADRM1, RPS21, ZFP64, EEF1A2, STMN3, ZBTB46, NELFCD, SLC17A9, MYT1, DIDO1, CBLN4, RBBP8NL, KCNQ2, ATP5F1E, SS18L1, CDH26, VAPB, RTF2, BCAS1, PMEPA1, ZGPAT, ARFGAP1, CABLES2, OPRL1, AURKA, MRGBP, CASS4, SYCP2, TCFL5, YTHDF1, NPBWR2, COL20A1, FAM209B, RGS19, PSMA7, ZNF217, TCEA2, ARFRP1, SLCO4A1, BMP7, GCNT7, TAF4, STX16, GNAS, CSTF1, ZBP1, CHRNA4, PTK6, ZNF512B, CYP24A1, DOK5, UCKL1, BHLHE23, NKAIN4, C20orf204, FNDC11, LSM14B, SPO11, CIMIP1, PCK1, FAM209A, TPD52L2, MC3R, SLC2A4RG, PRPF6, SRMS, ZNF831, PHACTR3, LKAAEAR1, MIMS2, GID8, NPEPL1, GATA5, TNFRSF6B, MTG2

Column: 41467_2022_34523_MOESM11_ESM.xlsx-Ovary_amp_genes_conf_90-7q21_2
Caption: by tumor type (Fig. 2c, d; Supplementary Figs. 4f, g and 5a–d; Supplementary Data **9**)  Dataset 9
Genes (13): GATAD1, FAM133B, RBM48, ANKIB1, PEX1, KRIT1, FZD1, MTERF1, CDK14, CDK6, AKAP9, LRRD1, CYP51A1

Column: 41467_2022_34523_MOESM11_ESM.xlsx-Ovary_amp_genes_conf_90-11q25
Caption: by tumor type (Fig. 2c, d; Supplementary Figs. 4f, g and 5a–d; Supplementary Data **9**)  Dataset 9
Genes (28): KCNJ5, ARHGAP32, TP53AIP1, ADAMTS15, PRDM10, OPCML, TMEM45B, ST14, APLP2, IGSF9B, SPATA19, ADAMTS8, ZBTB44, SNX19, FLI1, ETS1, GLB1L2, B3GAT1, NTM, NCAPD3, BARX2, JAM3, VPS26B, THYN1, GLB1L3, KCNJ1, NFRKB, ACAD8

Column: 41467_2022_34523_MOESM11_ESM.xlsx-Ovary_amp_genes_conf_90-2p21
Caption: by tumor type (Fig. 2c, d; Supplementary Figs. 4f, g and 5a–d; Supplementary Data **9**)  Dataset 9
Genes (128): VIT, GPR75-ASB3, CDKL4, PUS10, TMEM17, EPCAM, VRK2, COX7A2L, CHAC2, ASB3, XPO1, EHBP1, LHCGR, HEATR5B, MTA3, B3GNT2, SOS1, SPRED2, FSHR, MTIF2, SPTBN1, CEBPZ, RPS27A, PKDCC, DNAAF10, CCDC88A, OXER1, VPS54, ATL2, PAPOLG, TMEM178A, CYP1B1, SRBD1, STON1-GTF2A1L, CLHC1, CFAP36, PIGF, RTN4, CAMKMT, PSME4, MCFD2, SULT6B1, SLC8A1, GEMIN6, EML6, STON1, UGP2, EFEMP1, SRSF7, PREPL, KCNG3, GALM, RHOQ, KCNK12, MSH2, DYNC2LI1, COMMD1, ABCG8, STPG4, SIX2, CCDC85A, FBXO11, MSH6, THUMPD2, CCT4, TTC7A, AFTPH, PNPT1, FOXN2, CEP68, MEIS1, USP34, MDH1, SOCS5, ERLEC1, GPR75, SIX3, HAAO, FAM161A, REL, HNRNPLL, C1D, LRPPRC, CIMIP6, SANBR, FANCL, SLC3A1, NDUFAF7, TSPYL6, ACTR2, GTF2A1L, OTX1, PRKD3, RAB1A, ZFP36L2, MORN2, MAP4K3, THADA, DEMA1, LGALSL, PEX13, BCL11A, RMDN2, ABCG5, ETAA1, SLC1A4, CDC42EP3, PPP1R21, DHX57, NRXN1, PRKCE, ACYP2, CALM2, EIF2AK2, WDPCP, PELI1, QPCT, SERTAD2, PPM1B, GPATCH11, EPAS1, ARHGEF33, ATP6V1E2, PLEKHH2, EML4, PPP4R3B, STRN, CRIPT

Column: 41467_2022_34523_MOESM11_ESM.xlsx-Ovary_amp_genes_conf_90-1p36_33
Caption: by tumor type (Fig. 2c, d; Supplementary Figs. 4f, g and 5a–d; Supplementary Data **9**)  Dataset 9
Genes (32): CDK11B, ANKRD65, CDK11A, SLC35E2B, UBE2J2, PUSL1, C1QTNF12, SSU72, MMP23B, MRPL20, FNDC10, TMEM278, B3GALT6, CPTP, TAS1R3, ACAP3, SCNN1D, AURKAIP1, TTLL10, TMEM240, ATAD3B, DVL1, TNFRSF18, TNFRSF4, INTS11, VWA1, ATAD3C, SDF4, MXRA8, MIB2, ATAD3A, CCNL2

Column: 41467_2022_34523_MOESM11_ESM.xlsx-Ovary_amp_genes_conf_90-3q29_1
Caption: by tumor type (Fig. 2c, d; Supplementary Figs. 4f, g and 5a–d; Supplementary Data **9**)  Dataset 9
Genes (63): TPRG1, EHHADH, MASP1, SENP2, GP5, DNAJB11, IGF2BP2, GMNC, IL1RAP, APOD, FETUB, LRRC15, FGF12, LIPH, P3H2, TMEM44, AHSG, TMEM41A, CLDN1, BCL6, MAP3K13, CLDN16, TP63, EIF4A2, TRA2B, UTS2B, RPL39L, FAM43A, ATP13A4, PPP1R2, RFC4, C3orf70, HES1, MUC4, ATP13A5, ADIPOQ, SST, PLAAT1, MUC20, LPP, ETV5, RTP2, DGKG, CCDC50, CPN2, VPS8, HRG, ST6GAL1, TMEM207, ACAP2, OPA1, LSG1, KNG1, ATP13A3, CRYGS, TBCCD1, RTP4, MB21D2, PYDC2, XXYLT1, OSTN, TNK2, RTP1

Column: 41467_2022_34523_MOESM11_ESM.xlsx-Ovary_amp_genes_conf_90-8q21_13
Caption: by tumor type (Fig. 2c, d; Supplementary Figs. 4f, g and 5a–d; Supplementary Data **9**)  Dataset 9
Genes (130): MRPL15, PKIA, PAG1, IL7, SNX16, TOX, PI15, SBSPON, CYP7B1, TMEM68, ST18, TRIM55, CHMP4C, SOX17, OPRK1, RPS20, CSPP1, RGS20, TMEM70, FABP5, CA13, TCF24, CNBD1, C8orf34, BPNT2, ZBTB10, ZC2HC1A, UBE2W, PREX2, FABP4, DNAJC5B, RDH10, ATP6V1H, CRISPLD1, TRAM1, PSKH2, ZNF704, RIPK2, PPP1R42, RB1CC1, LY96, VCPIP1, CRH, CA8, CPNE3, RALYL, CHCHD7, ALKAL1, PENK, PXDNL, CA3, ADHFE1, PLAG1, PCMTD1, PDE7A, ZFAND1, VXN, TERF1, CYP7A1, YTHDF3, RRS1, NKAIN3, MMP16, UBXN2B, NSMAF, MTFR1, FABP12, CLVS1, LYN, COPS5, XKR4, PEX2, TRPA1, LYPLA1, CPA6, SDR16C5, KCNB2, HEY1, SLC10A5, MOS, ASPH, XKR9, CNGB3, GGH, EYA1, RP1, MYBL1, ARFGEF1, E2F5, TPD52, GDAP1, FAM110B, SDCBP, NPBWR1, HNF4G, CA2, JPH1, BHLHE22, TGS1, IMPA1, SLC7A13, SGK3, RPL7, PMP2, STAU2, SLCO5A1, WWP1, CA1, TTPA, LACTB2, LRRCC1, ATP6V0D2, SULF1, C8orf44-SGK3, RAB2A, ZFHX4, DCAF4L2, TCEA1, PRDM14, MSC, NCOA2, RMDN1, STMN2, CHD7, FABP9, ELOC, MRPS28, MCMDC2, RBIS, ARMC1

Column: 41467_2022_34523_MOESM11_ESM.xlsx-Ovary_amp_genes_conf_90-10q26_13
Caption: by tumor type (Fig. 2c, d; Supplementary Figs. 4f, g and 5a–d; Supplementary Data **9**)  Dataset 9
Genes (213): TRIM8, SYCE1, GFRA1, BUB3, TACC2, UROS, PLPP4, FOXI2, PRLHR, PPRC1, ADRA2A, CALHM1, HIF1AN, CUZD1, NKX6-2, STN1, INPP5F, CFAP43, TAF5, CYP17A1, TUBGCP2, RBM20, LRRC27, CYP2E1, ABLIM1, SEC31B, NHLRC2, C10orf120, SORCS1, TEX36, DHX32, HPS6, PDZD8, CNNM2, MCMBP, STK32C, WBP1L, AS3MT, SH3PXD2A, DENND10, BNIP3, HSPA12A, WNT8B, GBF1, NKX1-2, FHIP2A, CUEDC2, TRUB1, FAM204A, PNLIP, FAM24A, PAOX, KCNK18, FUOM, BBIP1, ATRNL1, SFXN2, ADAM8, SORCS3, RGS10, SLK, FGF8, ADGRA1, PNLIPRP2, PTPRE, FAM24B, VTI1A, CPXM2, DOCK1, VENTX, PDCD11, SHTN1, PITX3, SPMIP5, PDCD4, PLEKHA1, DCLRE1A, GPR26, NOLC1, PNLIPRP1, TDRD1, ZRANB1, DPCD, PWWP2B, GSTO2, SCD, CALHM2, NPS, SPRN, SFXN3, KNDC1, SLC18A2, MGMT, KCNIP2, SLF2, ACADSB, IKZF5, DMBT1, CFAP58, ACSL5, FANK1, SHOC2, DPYSL4, WDR11, BTRC, NPM3, CHST15, CALHM3, SEC23IP, GLRX3, GSTO1, FBXW4, LDB1, SEMA4G, HMX3, PSD, ABRAXAS2, FAM53B, PRAP1, HTRA1, ADRB1, LBX1, TLX1, C10orf88, ECHS1, NANOS1, ENO4, LHPP, CCDC172, MRPL43, BAG3, TCERG1L, PLEKHS1, GPAM, INA, PRDX3, NFKB2, UTF1, MTG1, ARL3, LZTS2, NSMCE4A, TIAL1, ADD3, HMX2, CLRN3, PPP2R2D, POLL, PNLIPRP3, BORCS7, ARMH3, PAX2, EEF1AKMT2, PSTK, FGFR2, XPNPEP1, CCDC186, MXI1, ZNF511, TCF7L2, OAT, ADAM12, SFR1, MMP21, PDZD7, NEURL1, EBF3, ATE1, SFXN4, COL17A1, AFAP1L2, FRG2B, DUSP5, NDUFB8, SUFU, ELOVL3, NT5C2, CALY, TECTB, GRK5, EIF3A, ACTR1A, VAX1, DUX4, C10orf95, SMC3, OGA, NRAP, HABP2, KAZALD1, VWA2, C10orf90, BTBD16, MKI67, JAKMIP3, ARMS2, PCGF6, EDRF1, FBXL15, CACUL1, RAB11FIP2, EMX2, CTBP2, SLC68A1, CFAP46, INPP5A, SMNDC1, CASP7, ITPRIP, BCCIP, ATP5MK, INSYN2A, ZDHHC6

Column: 41467_2022_34523_MOESM11_ESM.xlsx-Ovary_del_genes_conf_90-8q11_21
Caption: by tumor type (Fig. 2c, d; Supplementary Figs. 4f, g and 5a–d; Supplementary Data **9**)  Dataset 9
Genes (11): RNF170, HOOK3, FNTA, POMK, CEBPD, SPIDR, POTEA, CHRNB3, THAP1, CHRNA6, HGSNAT

Column: 41467_2022_34523_MOESM11_ESM.xlsx-Ovary_del_genes_conf_90-19p13_3
Caption: by tumor type (Fig. 2c, d; Supplementary Figs. 4f, g and 5a–d; Supplementary Data **9**)  Dataset 9
Genes (133): DAPK3, ARID3A, ZNF554, NFIC, R3HDM4, APBA3, MISP, HCN2, TMEM259, WDR18, EBI3, AP3D1, TIMM13, GPX4, REEP6, PTBP1, CBARP, ATCAY, FGF22, POLR2E, PALM, SGTA, POLRMT, GIPC3, THOP1, ANKRD24, BSG, MATK, PRSS57, KLF16, SHC2, STK11, RNF126, NDUFS7, LINGO3, C2CD4C, FZR1, ZNF555, MFSD12, NMRK2, REXO1, GADD45B, PRTN3, TPGS1, GNG7, TJP3, GNA15, GZMM, ATP5F1D, JSRP1, CSNK1G2, ATP8B3, ZNF57, HMG20B, MIDN, SCAMP4, PLEKHJ1, DOHH, PLK5, OAZ1, NCLN, CACTIN, IZUMO4, C19orf25, DOT1L, FSTL3, MEX3D, MADCAM1, BTBD2, ADAMTSL5, CNN2, SPPL2B, GNA11, UQCR11, DAZAP1, ZNF77, ABHD17A, TBXA2R, ABCA7, PLPPR3, TMPRSS9, KISS1R, SLC39A3, ZNF556, SBNO2, CREB3L3, ONECUT3, CDC34, SMIM24, AZU1, CFD, ADAT3, PCSK4, ARHGAP45, CIMAP1D, CIRBP, PEAK3, MIER2, MBD3, EEF2, LMNB2, TLE2, TCF3, PIAS4, SF3A2, S1PR4, EFNA2, MRPL54, RPS15, ZBTB7A, SPMAP2, MED16, FAM174C, TLE5, DIRAS1, AMH, TEKTIP1, CELF5, GAMT, MAP2K2, RAX2, APC2, TLE6, ZFR2, PIP5K1C, PLPP2, SIRT6, LSM7, MOB3A, MKNK2, GRIN3B, ELANE, OR4F17

Column: 41467_2022_34523_MOESM11_ESM.xlsx-Ovary_del_genes_conf_90-11q12_1
Caption: by tumor type (Fig. 2c, d; Supplementary Figs. 4f, g and 5a–d; Supplementary Data **9**)  Dataset 9
Genes (23): OR5D16, OR5D14, OR5D18, TRIM51, OR4C15, OR4A15, OR4C46, OR5D13, OR4C6, OR4A16, OR5AS1, OR4C11, OR4C16, OR5W2, OR4P4, OR8I2, OR4S2, OR5L2, OR10AG1, TRIM48, OR5F1, OR5I1, OR5L1

Column: 41467_2022_34523_MOESM11_ESM.xlsx-Ovary_del_genes_conf_90-19q13_2
Caption: by tumor type (Fig. 2c, d; Supplementary Figs. 4f, g and 5a–d; Supplementary Data **9**)  Dataset 9
Genes (11): PSG8, PSG7, PSG6, PSG5, PSG11, PSG3, PSG9, PSG1, CD177, PSG2, PSG4

Column: 41467_2022_34523_MOESM11_ESM.xlsx-Ovary_del_genes_conf_90-7p22_3
Caption: by tumor type (Fig. 2c, d; Supplementary Figs. 4f, g and 5a–d; Supplementary Data **9**)  Dataset 9
Genes (33): SDK1, BRAT1, NUDT1, CHST12, TNRC18, RSPH10B2, AMZ1, EIF3B, SNX8, PAPOLB, RADIL, RNF216, GNA12, MRM2, RBAK, FSCN1, WIPI2, ELFN1, TTYH3, CCZ1, AP5Z1, ACTB, FOXK1, OCM, CARD11, IQCE, SLC29A4, FBXL18, LFNG, RSPH10B, MMD2, RBAK-RBAKDN, MAD1L1

Column: 41467_2022_34523_MOESM11_ESM.xlsx-Ovary_del_genes_conf_90-2p25_1
Caption: by tumor type (Fig. 2c, d; Supplementary Figs. 4f, g and 5a–d; Supplementary Data **9**)  Dataset 9
Genes (75): GREB1, GEN1, ITGB1BP1, MYCN, WDR35, LDAH, ADI1, NOL10, ALLC, NBAS, MSGN1, RPS7, RDH14, ACP1, NT5C1B, VSNL1, NTSR2, APOB, SLC66A3, DDX1, FAM110C, CIMIP5, CMPK2, RSAD2, LRATD1, TAF1B, LPIN1, KLF11, ID2, HS1BP3, RRM2, PDIA6, KCNF1, SH3YL1, GRHL1, SDC1, RNASEH1, MYT1L, HPCAL1, NT5C1B-RDH14, MATN3, ROCK2, YWHAQ, RHOB, E2F6, PXDN, OSR1, IAH1, CPSF3, GDF7, KLHL29, SMC6, CYRIA, LAPTM4A, KIDINS220, EIPR1, TPO, ALKAL2, MBOAT2, SOX11, RNF144A, TMEM18, ATP6V1C2, ASAP2, PUM2, KCNS3, SNTG2, ODC1, ADAM17, TTC32, TRAPPC12, CYS1, RAD51AP2, TRIB2, COLEC11

Column: 41467_2022_34523_MOESM11_ESM.xlsx-Ovary_del_genes_conf_90-12q24_33
Caption: by tumor type (Fig. 2c, d; Supplementary Figs. 4f, g and 5a–d; Supplementary Data **9**)  Dataset 9
Genes (70): DDX51, MMP17, HCAR2, VPS37B, PUS1, ZNF140, ZNF605, EP400, AACS, TCTN2, ATP6V0A2, ANKLE2, RILPL1, NCOR2, EIF2B1, STX2, HCAR3, UBC, SCARB1, GALNT9, FBRSL1, CCDC92, ARL6IP4, CDK2AP1, MTRFR, CCDC62, FZD10, TMEM132D, RILPL2, ZNF10, OGFOD2, BRI3BP, PITPNM2, SNRNP35, RSRC2, TMEM132B, P2RX2, PXMP2, ZNF268, SFSWAP, SLC15A4, ABCB9, TMED2, MPHOSPH9, RAN, DNAH10, ZNF26, NOC4L, ADGRD1, DHX37, HIP1R, ULK1, RFLNA, POLE, DENR, ZNF84, KNTC1, TMEM132C, KMT5A, GTF2H3, CHFR, SBNO1, GOLGA3, HCAR1, PIWIL1, ZNF664, DDX55, PGAM5, GLT1D1, RIMBP2

Column: 41467_2022_34523_MOESM11_ESM.xlsx-Ovary_del_genes_conf_90-19q11
Caption: by tumor type (Fig. 2c, d; Supplementary Figs. 4f, g and 5a–d; Supplementary Data **9**)  Dataset 9
Genes (10): ZNF492, ZNF98, ZNF681, ZNF91, RPSA2, ZNF726, ZNF675, ZNF254, ZNF99, ZNF724

Column: 41467_2022_34523_MOESM11_ESM.xlsx-Ovary_del_genes_conf_90-19p13_2
Caption: by tumor type (Fig. 2c, d; Supplementary Figs. 4f, g and 5a–d; Supplementary Data **9**)  Dataset 9
Genes (39): TRAPPC5, PCP2, HNRNPM, SNAPC2, MYO1F, CTXN1, CLEC4M, FCER2, MCEMP1, RETN, KANK3, PNPLA6, PRAM1, RAB11B, FBN3, TIMM44, CLEC4G, PET100, CERS4, NDUFA7, MCOLN1, PEX11G, EVI5L, CD209, MAP2K7, SAXO5, ZNF358, ZNF414, CCL25, CAMSAP3, ELAVL1, STXBP2, CD320, ARHGEF18, RPS28, LRRC8E, INSR, XAB2, ANGPTL4

Column: 41467_2022_34523_MOESM11_ESM.xlsx-Ovary_del_genes_conf_90-11q23_3
Caption: by tumor type (Fig. 2c, d; Supplementary Figs. 4f, g and 5a–d; Supplementary Data **9**)  Dataset 9
Genes (7): NXPE2, NNMT, C11orf71, NXPE1, NXPE4, REXO2, RBM7

Column: 41467_2022_34523_MOESM11_ESM.xlsx-Ovary_del_genes_conf_90-19q13_42
Caption: by tumor type (Fig. 2c, d; Supplementary Figs. 4f, g and 5a–d; Supplementary Data **9**)  Dataset 9
Genes (11): LILRB1, KIR2DL1, KIR3DL2, FCAR, KIR3DL3, KIR2DL3, LILRB4, KIR2DL4, KIR3DL1, NCR1, KIR2DS4

Column: 41467_2022_34523_MOESM11_ESM.xlsx-Ovary_del_genes_conf_90-2q36_3
Caption: by tumor type (Fig. 2c, d; Supplementary Figs. 4f, g and 5a–d; Supplementary Data **9**)  Dataset 9
Genes (145): IFT54, ALPG, INPP5D, FARP2, MOGAT1, FARSB, MRPL44, COPS7B, TWIST2, ITM2C, SLC16A14, ASB1, SGPP2, PRLH, UGT1A5, SP100, TEX44, PDE6D, FBXO36, ALPP, NUCLEOLIN, OR6B3, FAM124B, GPC1, DRC11, NPPC, AGAP1, DTYMK, OR6B2, DAW1, THAP4, SP110, HDLBP, SPATA3, DIS3L2, ANKMY1, HES6, ILKAP, IRS1, KCNJ13, GPR35, CHRND, UGT1A1, ALPI, HDAC4, KCNE4, STK25, UGT1A6, ASB18, SP140, PSMD1, PRSS56, ING5, HTR2B, AQP12A, MFF, SAG, MAB21L4, COPS9, DGKD, EIF4E2, GAL3ST2, PASK, ECEL1, PAX3, SNED1, UGT1A7, AP1S3, TM4SF20, ATG16L1, PRR21, ANO7, UGT1A10, SERPINE2, CAB39, TRPM8, UBE2F, SPP2, NEU4, PER2, NMUR1, CUL3, PTMA, AQP12B, COL4A3, TRIP12, UGT1A9, SH3BP4, C2orf72, PPP1R7, RNPEPL1, GIGYF2, D2HGDH, SNORC, CAPN10, ARMC9, MLPH, UGT1A3, B3GNT7, GBX2, HJURP, NDUFA10, DOCK10, USP40, ESPNL, COL4A4, SCLY, NEU2, GPR55, WDFY1, COL6A3, RBM44, SCG2, LRRFIP1, UGT1A8, ATG4B, OTOS, KLHL30, DNER, RHBDD1, EPHA4, ACSL3, SLC19A3, CHRNG, NGEF, PDCD1, AGXT, ARL4C, SPHKAP, TIGD1, NYAP2, AGFG1, EFHD1, PID1, DUSP28, SP140L, UGT1A4, CCL20, MTERF4, RAB17, COPS8, RAMP1, KIF1A, ACKR3, BOK

Column: 41467_2022_34523_MOESM11_ESM.xlsx-Ovary_del_genes_conf_90-1p36_11
Caption: by tumor type (Fig. 2c, d; Supplementary Figs. 4f, g and 5a–d; Supplementary Data **9**)  Dataset 9
Genes (179): C1QB, PLA2G2C, WNT4, HMGN2, CROCC, RHD, HNRNPR, RAB42, HTR6, KLHDC7A, PLA2G2A, ZDHHC18, HP1BP3, KIF17, RPA2, DNAJC8, SLC30A2, TAS1R2, NR0B2, EPHB2, PHACTR4, TRIM63, SMPDL3B, RHCE, LIN28A, THEMIS2, SLC66A1, LUZP1, HSPG2, FUCA1, NUDC, RCC1, SELENON, ECE1, SH2D5, GPR3, EMC1, FCN3, PLA2G5, C1QC, AUNIP, PADI4, FAM43B, EYA3, FAM76A, PIGV, TRNP1, PADI2, PTAFR, CD52, MICOS10, ELOA, IFNLR1, MUL1, TMEM50A, PLA2G2E, PNRC2, TAF12, OTUD3, RUNX3, CDC42, PADI3, ATP5IF1, PAX7, GPATCH3, EIF4G3, RNF186, RPS6KA1, LDLRAP1, CELA3A, ZNF683, GMEB1, PAQR7, MFAP2, PLA2G2D, MED18, PPP1R8, ALPL, LYPLA2, ZNF593, SRSF10, CD164L2, SRSF4, MYOM3, PTPRU, ALDH4A1, TRNAU1AP, PITHD1, ID3, SLC9A1, CATSPER4, PADI1, RCC2, SFN, SH3BGRL3, EPHA8, CNR2, YTHDF2, UBR4, PINK1, EPB41, TMCO4, UBXN11, ZBTB40, KDM1A, WDTC1, USP48, RAP1GAP, NCMAP, KDF1, AKR7A2, HMGCL, CNKSR1, NIPAL3, FAM110D, NBL1, GRHL3, STX12, CRYBG2, AHDC1, SYTL1, IFFO2, ZNF436, LDLRAD2, VWA5B1, GALE, CLIC4, PLA2G2F, MRTO4, MECR, STMN1, SYF2, IL22RA1, ACTL8, OPRD1, RSRP1, SESN2, RPL11, AKR7L, MTFR1L, HTR1D, MICOS10-NBL1, MACO1, TMEM200B, CDA, EXTL1, TENT5B, XKR8, FGR, STPG1, CAPZB, WASF2, PDIK1L, E2F2, GPN2, CEP85, UBXN10, RCAN3, NBPF3, SRRM1, IFI6, PAFAH2, TMEM222, TCEA3, ASAP3, CELA3B, IGSF21, DHDDS, ARHGEF10L, AKR7A3, ARID1A, PADI6, CAMK2N1, DDOST, MAN1C1, C1QA, SDHB, ATP13A2, MAP3K6

Column: 41467_2022_34523_MOESM11_ESM.xlsx-Ovary_del_genes_conf_90-1p36_32
Caption: by tumor type (Fig. 2c, d; Supplementary Figs. 4f, g and 5a–d; Supplementary Data **9**)  Dataset 9
Genes (49): TNFRSF25, TP73, LRRC47, PEX10, WRAP73, MORN1, FAAP20, NPHP4, TMEM52, CFAP74, GPR153, GABRD, RPL22, GNB1, ICMT, AJAP1, SKI, TNFRSF14, HES2, ACTRT2, TTC34, CCDC27, RER1, PANK4, ACOT7, C1orf174, MMP23B, MIB2, KCNAB2, PRKCZ, PRXL2B, PLCH2, CDK11A, NADK, MEGF6, CEP104, TPRG1L, HES3, DFFB, MMEL1, RNF207, ESPN, CHD5, CDK11B, ARHGEF16, SLC35E2B, HES5, CALML6, PRDM16

Column: 41467_2022_34523_MOESM11_ESM.xlsx-Ovary_del_genes_conf_90-21q22_3
Caption: by tumor type (Fig. 2c, d; Supplementary Figs. 4f, g and 5a–d; Supplementary Data **9**)  Dataset 9
Genes (40): ADARB1, FTCD, COL18A1, PTTG1IP, LSS, KRTAP10-9, KRTAP10-5, KRTAP10-12, PCNT, KRTAP10-6, COL6A2, KRTAP10-11, SPATC1L, C21orf58, LRRC3, KRTAP12-3, KRTAP12-2, KRTAP10-7, SLC19A1, DIP2A, SLX9, KRTAP10-4, KRTAP12-4, COL6A1, PCBP3, SUMO3, S100B, KRTAP10-2, ITGB2, MCM3AP, PRMT2, KRTAP10-10, UBE2G2, KRTAP10-8, KRTAP10-3, TSPEAR, KRTAP10-1, KRTAP12-1, YBEY, POFUT2

Column: 41467_2022_34523_MOESM11_ESM.xlsx-Ovary_del_genes_conf_90-10q24_32
Caption: by tumor type (Fig. 2c, d; Supplementary Figs. 4f, g and 5a–d; Supplementary Data **9**)  Dataset 9
Genes (155): CALHM1, SORCS1, NPM3, SORCS3, GSTO1, DPCD, ZFYVE27, ENTPD1, HPS6, NOLC1, CALHM2, TAF5, CYP26A1, SLIT1, PPRC1, CEP55, WBP1L, OGA, BLNK, INA, EXOC6, CYP2C18, LGI1, ZDHHC16, BORCS7, SEMA4G, ALDH18A1, ACTR1A, CFAP43, CRTAC1, CHUK, HELLS, MRPL43, TLX1, NEURL1, CYP2C8, ELOVL3, RRP12, LBX1, LZTS2, HPSE2, NFKB2, MYOF, CC2D2B, ARL3, OPALIN, PAX2, MORN4, SMNDC1, ABCC2, CPEB3, ADD3, PI4K2A, COX15, AVPI1, PDLIM1, CUTC, ARHGAP19, SUFU, PCGF6, RBP4, GBF1, CWF19L1, CYP17A1, FGFBP3, HOGA1, MMS19, FBXW4, PITX3, HIF1AN, SORBS1, GSTO2, PIK3AP1, BLOC1S2, BTAF1, AS3MT, IDE, PKD2L1, ATP5MK, SCD, HHEX, UBTD1, MXI1, CYP26C1, CCNJ, CYP2C9, ENTPD7, MARVELD1, ERLIN1, KCNIP2, POLL, PDZD7, SLC25A28, SFR1, KIF11, SLK, SFRP5, TLL2, TRIM8, GOT1, C10orf95, LDB1, PYROXD2, CYP2C19, ARMH3, ACSM6, ITPRIP, GOLGA7B, BTRC, FRAT2, SEC31B, CNNM2, NKX2-3, CALHM3, FFAR4, NT5C2, SLC68A1, FGF8, SH3PXD2A, TBC1D12, FRA10AC1, STN1, TCTN3, PSD, PDCD11, LCOR, CNNM1, C10orf62, NDUFB8, R3HCC1L, KAZALD1, SLC35G1, PLCE1, ZNF518A, ANKRD2, DNMBP, FRAT1, SLF2, PGAM1, DNTT, SFXN3, WNT8B, CPN1, XPNPEP1, HPS1, PDE6C, EXOSC1, CFAP58, TM9SF3, LOXL4, SFXN2, COL17A1, FBXL15, NOC3L, CUEDC2

Column: 41467_2022_34523_MOESM11_ESM.xlsx-Ovary_del_genes_conf_90-20q11_23
Caption: by tumor type (Fig. 2c, d; Supplementary Figs. 4f, g and 5a–d; Supplementary Data **9**)  Dataset 9
Genes (83): DLGAP4, TLDC2, AAR2, EPB41L1, TGIF2, RALGAPB, TTI1, TP53INP2, ITCH, CPNE1, ERGIC3, MROH8, GGT7, DYNLRB1, GDF5, EIF2S2, C20orf144, MYL9, ACTR5, CHMP4B, SLA2, ACTL10, PHF20, BPIFB1, BPIFA1, AHCY, RBM12, NFS1, PIGU, RAB5IF, CNBD2, MYH7B, ZNF341, KIAA1755, MTCL2, ASIP, SRC, CDK5RAP1, RBL1, DHX35, E2F1, TRPC4AP, ROMO1, PXMP4, GHRH, MANBAL, RPN2, SAMHD1, MAFB, BLCAP, ARHGAP40, EIF6, SACK1D, VSTM2L, SLC32A1, SNTA1, SPAG4, UQCC1, DSN1, NECAB3, PPP1R16B, BPI, SACK1C, MMP24, CTNNBL1, TGM2, ADIG, RPRD1B, LBP, RALY, ACSS2, NDRG3, MAP1LC3A, C20orf173, EDEM2, RBM39, NNAT, SCAND1, PROCR, CBFA2T2, CEP250, NCOA6, GSS

Column: 41467_2022_34523_MOESM11_ESM.xlsx-Ovary_del_genes_conf_90-1q44
Caption: by tumor type (Fig. 2c, d; Supplementary Figs. 4f, g and 5a–d; Supplementary Data **9**)  Dataset 9
Genes (15): ZNF672, PGBD2, OR2T5, OR2T10, SH3BP5L, ZNF692, OR14I1, OR2T35, OR2T27, OR2T11, OR2T3, OR2T2, OR2T29, OR2T34, OR2G6

Column: 41467_2022_34523_MOESM11_ESM.xlsx-Ovary_del_genes_conf_90-5p15_33
Caption: by tumor type (Fig. 2c, d; Supplementary Figs. 4f, g and 5a–d; Supplementary Data **9**)  Dataset 9
Genes (37): ADCY2, SDHA, SLC9A3, ZDHHC11, SLC6A19, IRX4, NKD2, TRIP13, LPCAT1, TENT4A, BRD9, SLC6A3, IRX2, PLEKHG4B, FASTKD3, CEP72, TPPP, UBE2QL1, ICE1, IRX1, LRRC14B, NDUFS6, AHRR, MED10, SRD5A1, SLC6A18, PDCD6, TERT, ADAMTS16, SLC12A7, MTRR, EXOC3, MRPL36, CFAP90, CLPTM1L, CCDC127, NSUN2

Column: 41467_2022_34523_MOESM11_ESM.xlsx-Ovary_del_genes_conf_90-1q21_3
Caption: by tumor type (Fig. 2c, d; Supplementary Figs. 4f, g and 5a–d; Supplementary Data **9**)  Dataset 9
Genes (6): CRCT1, HRNR, FLG2, LCE5A, CRNN, FLG

Column: 41467_2022_34523_MOESM11_ESM.xlsx-Ovary_del_genes_conf_90-5q13_2
Caption: by tumor type (Fig. 2c, d; Supplementary Figs. 4f, g and 5a–d; Supplementary Data **9**)  Dataset 9
Genes (196): SMIM15, CD180, CETN3, ZFYVE16, PARP8, RPS23, GZMK, RHOBTB3, AGGF1, FAM151B, LHFPL2, GFM2, POLR3G, ANKRD34B, TMEM174, BHMT, WDR41, SERINC5, AP3B1, MBLAC2, PPWD1, RFESD, GTF2H2C_2, SPATA9, RIOK2, HAPLN1, CCNB1, NDUFS4, GZMA, ARSB, PCSK1, MRPS30, ACTBL2, GAPT, FGF10, ARRDC3, NR2F1, BHMT2, SMN2, SLCO4C1, SERF1A, DIMT1, TRAPPC13, LYSMD3, DDX4, MCIDAS, FAM169A, CARTPT, TAF9, RAD17, ELL2, DHX29, CENPK, SETD9, IL6ST, TMEM171, OCLN, CHD1, HCN1, MSH3, IPO11, KIAA0825, CERT1, ARB2A, EDIL3, GCNT4, XRCC4, GPBP1, CDC20B, RASA1, NSA2, ERCC8, PLK2, ANKRD55, ZBED3, CMYA5, ZSWIM6, SREK1, NLN, TMEM167A, ELOVL7, ZNF366, MARVELD2, SHISAL2B, HTR1A, MAP1B, MTX3, RNF180, CAST, MOCS2, HOMER1, CKMT2, OTP, TBCA, GLRX, ADAMTS6, FST, PELO, THBS4, TRIM23, FCHO2, ERAP2, SERF1B, ITGA2, KIF2A, ST8SIA4, GPR150, TMEM161B, CCNH, HMGCR, SREK1IP1, PIK3R1, GTF2H2C, EMB, ENC1, SCAMP1, DEPDC1B, RGS7BP, FOXD1, CRHBP, SLC38A9, SLC30A5, CENPH, F2R, BTF3, ERAP1, ACOT12, KGD4, NDUFAF2, PDE8B, RGMB, JMY, ARL15, MIER3, ZCCHC9, ARHGEF28, FAM174A, ARSK, DHFR, VCAN, RASGRF2, ATG10, MTREX, DMGDH, SSBP2, SGTB, IL31RA, NNT, LIX1, BDP1, LRRC70, HEXB, TENT2, POLK, MAST4, HSPB3, PTCD2, MRPS27, PLPP1, CCDC125, CWC27, SNX18, ERBIN, SPZ1, MAP3K1, SV2C, TNPO1, ISL1, ADGRV1, S100Z, PDE4D, POC5, SLF1, FAM81B, F2RL1, ANKRD31, UTP15, NAIP, IQGAP2, GTF2H2, MCCC2, SMN1, CDK7, GPX8, CCNO, POU5F2, MCTP1, ITGA1, ESM1, MEF2C, SKIC3, COX7C, LNPEP, F2RL2, ANKRA2, RAB3C

Column: 41467_2022_34523_MOESM11_ESM.xlsx-Ovary_del_genes_conf_90-12p13_2
Caption: by tumor type (Fig. 2c, d; Supplementary Figs. 4f, g and 5a–d; Supplementary Data **9**)  Dataset 9
Genes (20): TAS2R8, TAS2R42, TAS2R50, TAS2R13, TAS2R19, TAS2R46, TAS2R43, PRH1, PRB3, PRH2, PRB4, TAS2R31, TAS2R10, TAS2R14, TAS2R20, PRR4, TAS2R7, TAS2R9, YBX3, TAS2R30

Column: 41467_2022_34523_MOESM11_ESM.xlsx-Ovary_del_genes_conf_90-13q14_2
Caption: by tumor type (Fig. 2c, d; Supplementary Figs. 4f, g and 5a–d; Supplementary Data **9**)  Dataset 9
Genes (53): CKAP2, ATP7B, SETDB2, UTP14C, INTS6, PCDH17, SERPINE3, RCBTB1, PRR20B, KCNRG, ALG11, LPAR6, PRR20D, TDRD3, NEK5, ESD, HNRNPA1L2, EBPL, DLEU7, CDADC1, HTR2A, CCDC70, VPS36, FNDC3A, CNMD, NUDT15, SPRYD7, ITM2B, OLFM4, SUCLA2, CYSLTR2, MLNR, KPNA3, DIAPH3, RCBTB2, TRIM13, CAB39L, PHF11, NEK3, FAM124A, PRR20A, ARL11, WDFY2, PRR20E, PRR20C, DHRS12, RB1, THSD1, TMEM272, RNASEH2B, MED4, PCDH8, SUGT1

Column: 41467_2022_34523_MOESM11_ESM.xlsx-Ovary_del_genes_conf_90-15q15_2
Caption: by tumor type (Fig. 2c, d; Supplementary Figs. 4f, g and 5a–d; Supplementary Data **9**)  Dataset 9
Genes (252): UNC13C, TCF12, SLC27A2, DAPK2, FMN1, SPINT1, PDIA3, AQP9, BLOC1S6, PGBD4, GCNT3, SNX22, RMDN3, RTF1, MGA, SLC24A5, BNIP2, ONECUT1, BUB1B, PCLAF, SHF, GOLGA8A, C15orf62, GOLM2, MAP1A, AFG2B, STARD9, LDHAL6B, DUOX1, PRTG, POLR2M, SLC30A4, NDUFAF1, TUBGCP4, TERB2, GABPB1, TMOD3, HERC1, AP4E1, HAUS2, GALK2, MFAP1, MINDY2, MYO5A, HDC, TPM1, GREM1, THBS1, TTBK2, PPIP5K1, TRPM7, SCG3, CEP152, EHD4, WDR72, STRC, TSLIG3B, CTXN2, VPS13C, PIGB, EIF3J, CHRNA7, NOP10, ANKDD1A, SCG5, CCDC32, HYPK, RYR3, GPR176, SERINC4, TRIM69, MYO5C, TMEM62, SHC4, ZNF106, ZSCAN29, PLA2G4B, B2M, ZNF609, EXD1, CGNL1, CSNK1G1, DMXL2, GNB5, MEIS2, SQOR, ALDH1A2, INO80, DUOXA2, TMCO5A, TGM7, GATM, TMEM87A, KNSTRN, C2CD4B, GLDN, SPRED1, SECISBP2L, RPUSD2, CHST14, PYGO1, ITPKA, ELL3, FOXB1, ACTC1, NEDD4, BAHD1, RASGRP1, GCOM1, LPCAT4, ARPP19, VPS39, PLA2G4F, WDR76, SORD, COPS2, USP3, KNL1, SPG11, MAPK6, DTWD1, CA12, DPH6, TMOD2, PIF1, PHGR1, ADAM10, NUTM1, SRP14, ARHGAP11A, FAM227B, DUOX2, PLCB2, KLF13, SPG21, RSL24D1, CTDSPL2, TYRO3, CCNB2, EID1, RHOV, DUT, FBXL22, CIAO2A, AVEN, MTMR10, RPS27L, EPB42, FSIP1, DNAAF4, OAZ2, SNX1, PLEKHO2, DNAJC17, CCPG1, CHRM5, LEO1, USP50, ATOSA, FRMD5, GOLGA8B, ICE2, CCDC9B, DLL4, BCL2L10, FAM81A, PLA2G4E, RAB8B, UBR1, GCHFR, CHAC1, CDAN1, ZNF770, PLA2G4D, AQR, TRIP4, RBPMS2, ATP8B4, MYEF2, SLC28A2, IVD, RNF111, LRRC57, CATSPER2, EIF2AK4, USP8, ZFYVE19, VPS18, RPAP1, ANXA2, PAK6, FAN1, ANKRD63, SLC12A1, OIP5, BMF, PATL2, RAD51, CDIN1, ARHGAP11B, NUSAP1, CAPN3, MYZAP, SPTBN5, TIPE3, GTF2A2, MYO1E, ZNF280D, GJD2, TGM5, SLTM, EMC7, LYSMD2, MAPKBP1, FBN1, CKMT1B, C2CD4A, SLC12A6, MAPDA, LTK, FGF7, RORA, OTUD7A, TP53BP1, PPP1R14D, LACTB, LIPC, SERF2, JMJD7-PLA2G4B, CHRFAM7A, SNAP23, CYP19A1, PPIB, CCNDBP1, RFX7, LCMT2, GANC, TRPM1, APH1B, COXFA4L3, JMJD7, MNS1, SEMA6D, SPPL2A, DISP2, CKMT1A, TLN2, TEX9, DUOXA1, KATNBL1, RAB27A, EMC4

Column: 41467_2022_34523_MOESM11_ESM.xlsx-Ovary_del_genes_conf_90-10q23_2
Caption: by tumor type (Fig. 2c, d; Supplementary Figs. 4f, g and 5a–d; Supplementary Data **9**)  Dataset 9
Genes (57): ANXA11, RPP30, CDHR1, GHITM, SNCG, RGR, LRIT1, SFTPD, ANKRD22, LIPM, SH2D4B, CH25H, FAS, TSPAN14, PAPSS2, SHLD2, STAMBPL1, BMPR1A, NRG3, RNLS, GRID1, LIPJ, LDB3, GPR15LG, NUTM2D, LIPN, CCSER2, ATAD1, IFIT2, WAPL, FAM25A, GLUD1, ADIRF, PANK1, LIPA, KIF20B, MMRN2, IFIT3, DYDC2, PRXL2A, IFIT1B, IFIT1, ACTA2, OPN4, LIPK, SLC16A12, MINPP1, LRIT2, HTR7, DYDC1, KLLN, MAT1A, PLAC9, NUTM2A, IFIT5, PTEN, LIPF

Column: 41467_2022_34523_MOESM11_ESM.xlsx-Ovary_del_genes_conf_90-1p31_1
Caption: by tumor type (Fig. 2c, d; Supplementary Figs. 4f, g and 5a–d; Supplementary Data **9**)  Dataset 9
Genes (382): RPL5, PRKACB, WARS2, TACSTD2, PLPPR4, SLC16A1, ARHGAP29, SPATA6, RBM15, KCNA3, KANK4, MAGOH, CAPZA1, EVI5, TTC39A, FNDC7, WNT2B, DNAJC6, AKNAD1, GBP3, IL12RB2, TAFA3, LRRC39, PTGFR, SLC1A7, KTI12, TUT4, GTF2B, SLC16A4, OLFM3, FGGY, GSTM1, TXNDC12, ATG4C, LEPROT, SLC25A24, CIMAP3, RHOC, SLC5A9, PRMT6, CSDE1, USP24, LEPR, SLC22A15, GADD45A, C1orf146, COL24A1, L1TD1, ACOT11, CD2, ABCA4, TNNI3K, NTNG1, GPR88, NEGR1, CZIB, VCAM1, COA7, ZYG11B, JAK1, PTGER3, GSTM5, UBL4B, CEPT1, CCDC18, MCOLN3, GPSM2, MYBPHL, PALMD, STRIP1, ALG6, AMY2B, HIPK1, PODN, SLC6A17, F3, DIPK1A, CPT2, TYW3, RPAP2, DNAJB4, VANGL1, EPS8L3, GNG5, GPR61, BRDT, PKN2, RAVER2, DYNLT5, ALX3, BEND5, WDR3, GNAT2, ADGRL2, GDAP2, IL23R, PCSK9, DAB1, ST6GALNAC5, SLC30A7, BTF3L4, INSL5, KCND3, DPYD, AHCYL1, EEIG2, LRP8, ERICH3, CYB561D1, HFM1, BCL10, LRIF1, PLPPR5, NRDC, ASB17, RABGGTB, LRRC8D, KYAT3, DPH5, CDKN2C, S1PR1, LRIG2, ZFYVE9, MIGA1, SYPL2, ZNF326, NEXN, IGSF3, ATXN7L2, AMY1A, KCNA10, GLMN, SYT6, MOV10, SNX7, LAMTOR5, GPX7, CD58, TENT5C, RPF1, LRRC40, DR1, KCNC4, CFAP276, C8B, CRYZ, INKA2, PRPF38B, CD53, C1orf52, DDAH1, IFI44, SYCP1, NFIA, AMPD1, TMED5, SGIP1, ORC1, CIMAP2, PRKAA2, DNTTIP2, CYP2J2, WDR47, AGBL4, GIPC2, OMA1, RSBN1, MAN1A2, DIRAS3, TRIM33, FAF1, CTTNBP2NL, WDR77, GBP5, SIKE1, GBP1, ECHDC2, BTBD8, TSHB, PPM1J, HOOK1, MRPL37, MTF2, NRAS, LRRIQ3, BCL2L15, FPGT-TNNI3K, GNG12, HENMT1, DBT, C1orf185, CD101, AMY2A, SYDE2, SCP2, RWDD3, FYB2, LPAR3, OLFML3, RBMXL1, DNAI3, GNAI3, TAF13, AK5, CNN3, C1orf87, DEPDC1, TMEM167B, PTBP2, ZZZ3, UBE2U, DMRTA2, SERBP1, SLC35A3, VAV3, C8A, AGL, GSTM4, EPS15, CELSR2, DRAM2, BCAR3, PHTF1, SASS6, NGF, DDX20, BARHL2, PDE4B, LHX8, AMY1B, AMY1C, TTF2, USP1, TRMT13, C1orf162, CMPK1, CDCP2, TRIM45, GBP6, ST6GALNAC3, ELAVL4, PGM1, CDC14A, RNPC3, PTPN22, LRRC42, SLC44A5, LRRC8B, AP4B1, ST7L, TMEM61, TTC4, TLCD4-RWDD3, AMPD2, GBP2, ZNHIT6, CLCC1, WLS, SPAG17, GFI1, MAB21L3, DENND2D, PIGK, SHISAL2A, CACHD1, PLPP3, ABCD3, TBX15, BCAS2, RNF11, EPHX4, NDC1, ZRANB2, LMO4, BSND, MIER1, GSTM2, RAB3B, TMEM59, NBPF6, SORT1, NBPF4, CLCA4, GSTM3, SSX2IP, PTGFRN, CHIA, ACADM, ATP1A1, ITGB3BP, PSRC1, FRRS1, AK4, FOXE3, TSPAN2, CCN1, CDC7, CLCA2, EXTL2, ZYG11A, OVGP1, PATJ, ALG14, GBP4, TTC22, ATP5PB, MCOLN2, ANGPTL3, IFT25, FPGT, TLCD4, EFCAB7, LDLRAD1, SLC35D1, RTCA, DMRTB1, SSBP3, KCNA2, SH3GLB1, MROH7, DIO1, TCEANC2, RPE65, IFI44L, NHLH2, CC2D1B, ZNF644, ADGRL4, DCLRE1B, RAP1A, CTBS, ROR1, OSBPL9, GBP7, HS2ST1, COL11A1, YIPF1, DHCR24, TTLL7, DOCK7, ANKRD13C, STXBP3, USP33, DENND2C, PARS2, VTCN1, ODF2L, PROK1, FOXD3, SAMD13, PSMA5, CHI3L2, ELAPOR1, ADORA3, SLC71A1, TM2D1, JUN, CLCA1, STIL, C1orf141, CYB5R5, MYSM1, SRSF11, DNAI4, TGFBR3, FOXD2, MAGI3, FNBP1L, PRPF38A, CTH, CASQ2, LRRC8C, GLIS1, AMIGO1, MSH4, SLC44A3, DNASE2B, LRRC7, CSF1, GCLM, FUBP1, FAM151A
